Paper: PMC5070125
Source: Rummagene, which extracts columns of genes from supplementary tables. Genes are given as human symbols even where the study used another organism, and not in the table's order.

Column: 12864_2016_3160_MOESM2_ESM.xlsx-cluster_I_mitochondrion-Cluster_I
Genes (250): ABAT, ABCC9, ABCF2, ABHD10, ABRA, ACADL, ACHE, ACO2, ACSM4, ACSS1, ACTA2, ACTN3, ADH5, ADHFE1, AGL, AK2, ALAS1, ALDH1B1, ALDH6A1, ALDOB, ALDOC, ARL2BP, ASIP, ATP2A2, ATP5F1B, ATP5F1D, ATP5IF1, ATP5MC1, ATP5MC2, ATP5ME, ATP5MG, ATP5PB, ATP5PO, BCKDHA, BDKRB2, BNIP3, BPGM, CACNA2D1, CACNB1, CACNG1, CAPZA1, CAPZA2, CAPZB, CASQ2, CAV1, CAV3, CHCHD10, CHCHD3, CHRNG, CISD1, CKB, CKMT2, COQ2, COQ3, CORO2B, COX17, COX5A, COX5B, COX7A2L, CPT1A, CRAT, CREB1, CRLS1, CROT, CS, CSDE1, CTSA, CTSB, CTSD, CTTNBP2, CYC1, DAG1, DECR1, DES, DLD, DMGDH, DSP, ECH1, ECI1, ECI2, ENO1, ENO2, ENO3, ENOX2, ETFB, ETFDH, FBP2, FERMT1, FKBP15, FKBP1B, GATD3, GATM, GCDH, GHR, GNA11, GOT1, GOT2, GPI, GPX4, GYG1, GYS1, GYS2, HADHB, HEBP2, HINT2, HRC, HSPA2, ID1, IDH2, IMMT, ITGB1, JPH1, JUP, KCNJ11, KCNMA1, KLHL20, KMO, LDB3, LDHB, MACROD1, MCF2L, MDH2, ME3, MEF2A, MEOX2, MET, MLXIP, MLYCD, MMUT, MRPL34, MSRB3, MTCP1, MTHFD2, MYBPC3, MYCBP, MYH1, MYH13, MYH2, MYH3, MYH4, MYH7, MYL11, MYO9B, MYOM1, MYOM2, MYOT, MYOZ1, MYOZ2, MYOZ3, NDUFA10, NDUFA13, NDUFA7, NDUFB1, NDUFB2, NDUFB3, NDUFB7, NDUFB9, NDUFC2, NDUFS1, NDUFS2, NDUFS3, NDUFS5, NDUFV1, NDUFV3, NEB, NME4, NNT, NOX5, NUDT9, OAT, OBSL1, OXA1L, OXCT1, PAK5, PDHX, PDLIM7, PDZK1, PFKFB1, PFKL, PGAM1, PGAM2, PGAM4, PGK1, PGK2, PHKA1, PHKA2, PHKB, PHKG1, PKM, PMPCA, POLDIP2, POPDC1, PPL, PPP1R3A, PRDX3, PRKAG2, PYGB, PYGL, PYGM, RYR1, RYR3, SAR1A, SARDH, SDHA, SDHAF1, SGCB, SGCD, SGCG, SIVA1, SIX1, SLC25A11, SLC25A13, SLC25A20, SLC25A27, SLC25A4, SLC25A6, SLC9A6, SMPX, SNTA1, SOD2, SOX6, SRL, SSPN, SVIL, TACR1, TAT, TCAP, TEAD4, TGFB2, TMOD1, TMOD4, TNNC2, TNNI2, TNNT2, TPM1, TPM2, TPM3, TPM4, TRDN, TRIM54, TSPOAP1, TWF1, UCP3, UGP2, UQCR10, UQCRC2, UQCRFS1, VDAC3, VPS16, YWHAE

Column: 12864_2016_3160_MOESM3_ESM.xlsx-positive_regulation_of_RNA_meta-cluster_II
Genes (37): AGT, ANGPTL7, AR, BCL2L1, BCL3, CAT, EHF, EPAS1, ETS2, FGF1, FOXF1, GCK, GRIN1, HIF1A, HSP90AA1, ID1, IHH, IRF1, ITGA7, JAK2, JUN, MAP2K1, MSRA, MYC, MYH9, NKX2-3, NR4A1, PAX9, PLAT, PPP1R15B, RBM4, SGPL1, SLC8A1, SMAD7, STAT3, TBX5, ZMIZ2

Column: 12864_2016_3160_MOESM7_ESM.xlsx-mitotic_cell_cycle-ID
Genes (59): ANLN, ASPM, AURKA, BCL11B, CCNA2, CCNB3, CDCA3, CDK2AP1, CDK4, CDKN1A, CDKN3, CENPH, DFFB, DNASE1, DNASE1L3, ESPL1, INCENP, KIF2C, KPNA2, LIG1, MAD2L1, MET, MYBPC3, MYH7, MYL2, MYL4, MYOG, NASP, NEB, NEK2, NSL1, NUMA1, ORC4, ORC5, PARP1, PLK1, PMF1, POLD1, PPIA, PRIM2, PSMC3IP, RAD51AP1, RAD54B, RECQL, RFC3, RFC5, RPA3, SPAG5, SPC25, STMN1, TDG, TK1, TNNC1, TNNT2, TOP1, TOP2A, TOPBP1, UNC45B, UNG

Column: 12864_2016_3160_MOESM5_ESM.xlsx-extracellular_matrix-cluster_IV
Genes (151): ABI2, ACVR1, ADRA1B, ALDOA, ANKRD1, ANLN, ANPEP, ANTXR1, ARHGAP4, ASPM, AURKA, BUB1, BUB1B, CALD1, CAMK2D, CCN1, CCNA2, CCNB3, CCNG2, CDC20, CDCA3, CDK2AP1, CDK4, CDK6, CDKN1A, CDKN3, CENPH, CETN1, CILP, CLIC4, CNP, COL11A1, COL12A1, COL15A1, COL1A1, COL21A1, COL24A1, COL5A1, COL6A3, COL9A1, COMP, CPZ, CRTAP, CSPG4, DBN1, DCN, DOCK7, DPT, EPB41, EPB41L2, EPYC, FN1, FOXP1, GAA, GAS2, HAND2, HOXD10, HSPB1, ID1, INCENP, ITGB1, KERA, KIF2C, KLF5, KMT5A, KNL1, KPNA2, LAMB1, LCP1, LOX, MAD2L1, MAP1S, MAP2, MARCKS, MET, MFAP2, MMP15, MMP2, MMP28, MTBP, MYBPC1, MYBPC3, MYH7, MYL2, MYL3, MYL4, MYL9, MYO5B, MYO6, MYO7A, MYOG, MYOM2, NCK1, NEB, NEK2, NID1, NR2F2, NSL1, NTN3, NUMA1, OGN, OPHN1, P3H4, PDLIM3, PDPK1, PEX11A, PGM5, PLA2G1B, PLK1, PLPP3, POLD1, POSTN, PRRX1, PSMA1, PTEN, PTK2, RACGAP1, RAD54B, RHOQ, RYR1, SCG2, SERPINH1, SFTPD, SGCE, SH3PXD2A, SPAG5, SPC25, SPON1, SPTBN1, SRF, STAG2, STMN1, STMN3, SUV39H1, TAGLN, TCF12, TGFB3, TGM2, THBS1, THBS4, TIMP2, TNFSF13, TNNC1, TNNI2, TNNT2, TNNT3, TOP2A, TOPBP1, TPM1, UNC45B, ZP2
